Paper: PMC10919540
Source: Rummagene, which extracts columns of genes from supplementary tables. Genes are given as human symbols even where the study used another organism, and not in the table's order.

Column: medi-103-e37413.nxml-Table_3-Symbol
Genes (10): CSF1R FCER1G FCGR1A FOS FPR1 IL1B JUN TLR2 TNF TYROBP

Column: medi-103-e37413-s001.xls-Table_S1-Table_S1_the_IRGs_obtained_from_the_ImmPort_database_and_AmiGO_database
Genes (539): ABCA13 ABCC9 ACKR3 ACOD1 ACP3 ADAM10 ADAMDEC1 ADAR ADARB1 ADCYAP1 ADGRB1 ADGRE1 ADGRE3 AHCY AHR AIM2 ALAS1 ALDOA ANGPT2 ANKRD17 ANXA1 APAF1 APBB1IP APEH APOBEC3C APOD APOL1 APP AQP4 ARG1 ARHGEF5 ARL11 ARPC5 ARRB2 ARSA ATP1B1 AZI2 B4GALT1 BAX BCAR1 BCL11B BCL2L1 BCL6 BDKRB1 BLK BMI1 BNIP3 BPIFB2 BRI3 BTLA BTN2A1 BTN3A1 BTN3A3 BTNL2 C1QC C4BPA C6 C6orf120 CAMK2B CAMK2G CARD11 CASP9 CCL18 CCL23 CCL4 CCN4 CCNB2 CCND3 CD101 CD14 CD177 CD19 CD22 CD24 CD244 CD300E CD38 CD44 CD58 CD6 CD63 CD79A CD80 CD81 CD8A CD8B2 CD96 CDC42EP2 CDC73 CDH17 CDK6 CEACAM1 CEACAM3 CEACAM6 CFH CFI CGAS CHD2 CHD7 CIAO3 CKLF CLEC4A CLEC5A CLEC7A CLNK CLTC COLEC12 COMMD9 CPN1 CR2 CRIP1 CRIPTO CSF2 CST9L CTNNB1 CTSB CTSG CUEDC2 CXADR CXCL9 CXCR1 CXCR2 CXCR4 CYBA CYP27B1 CYSLTR2 DCTN1 DEFB1 DEFB119 DEFB125 DEFB128 DEFB132 DLL1 DOCK1 DPF2 DROSHA DSG1 DYNC1H1 DYNC1I1 EBI3 EDA EEF2 EIF2AK1 EIF2AK4 EIF2B1 ELANE ENPP3 EP300 EPHB3 EPO ERBB2 EREG ERP44 ETV6 EXOSC3 EXOSC4 EXOSC5 EZR F2RL1 F3 F7 FANCC FBN1 FBXW7 FCER1G FCGR3A FCGRT FER1L5 FFAR3 FGL2 FLOT2 FOXC1 FOXP3 FPR2 FUCA2 FUT9 GAB2 GAS6 GATA2 GATA3 GCNT1 GCNT3 GCSAM GDI2 GLRX5 GOLGA7 GP2 GPC1 GPR17 GPR18 GPR35 GTPBP1 GUSB GYPA GZMA H2BC12L HCK HDAC5 HEXIM1 HFE HLA-B HLA-DOB HLA-DPA1 HLA-DQA1 HLA-DRA HLA-DRB4 HLA-E HMGB1 HOXB7 HRH1 HRH2 HSP90AB1 HUWE1 HYAL2 ICAM2 ID2 IFI27 IFI30 IFI35 IFIT3 IFNA1 IFNA14 IFNA16 IFNA4 IFNA6 IFNA7 IFNG IFNGR1 IFNK IFNW1 IGF1 IGL IKBKB IKBKE IL10RA IL10RB IL18 IL1A IL1B IL1R1 IL1RN IL2 IL22RA1 IL22RA2 IL2RA IL31 IL4 IL5 IL6ST IL7 IL9 INAVA INHA INHBA IRF2 IRF2BP2 IRF5 IRF6 IRF8 IRF9 ISG15 IST1 ITFG2 ITGA4 ITGA5 ITGA9 ITGB2 ITGB3 JAG1 JAGN1 JAK1 JAM2 JCHAIN KCMF1 KHDRBS1 KIF2A KIF2B KIF5A KLC1 KLF2 KLRF1 KMT2D KRT1 KRT16 LAG3 LAMP2 LCP1 LEAP2 LGALS7 LGR4 LIF LILRA3 LILRA5 LILRB2 LOC102723407 LRP1 LRP8 LRRC32 LRRK1 LTF LY6D LY86 MAP2K1 MAP2K4 MAP2K7 MAP3K1 MAP4K2 MAPK8 MAPK8IP1 MAPK9 MARCHF7 MCOLN1 MEIS2 MEOX1 MERTK MFAP5 MICA MICB MLEC MME MMP1 MNDA MNX1 MPO MS4A1 MSMP MSRB1 MSTN MT1G MUC3A MUC4 MYH2 NCAM1 NCK1 NCKAP1 NCKAP1L NCOR2 NCR3 NDFIP1 NEDD4 NFASC NFKB2 NFKBIZ NKAP NLRC4 NLRP1 NLRP10 NOS2 NRARP NUP85 OLFM4 OPRM1 OSBPL1A OSM P2RX1 PAF1 PAFAH1B2 PAG1 PARP14 PAX5 PBX1 PDE12 PDE4B PDE4D PDIA3 PDZD11 PF4 PGAM1 PGLYRP3 PHB1 PHPT1 PJA2 PLA2G1B PLA2G2D PLCB1 PLD2 PLEK POLR3A POLR3F POU4F2 PPP2R3C PRDX2 PRG2 PRKCE PRSS3 PRSS56 PSMA6 PSMA7 PSMA8 PSMB10 PSMC1 PSMC5 PSMD11 PSMF1 PTAFR PTK2B PURA RAB10 RAB24 RAB3D RAB44 RABL3 RAG2 RARG RBM15 RBM47 RHAG RHOF RIOK3 RNF19B ROGDI ROMO1 ROR2 RORA RPL13A RPS17 RPS3 RRAS S100A12 S100A8 S100B SATB1 SCAMP1 SCAP SCRIB SDC1 SDC2 SEC13 SEC14L1 SEC24D SELP SELPLG SERPINB6 SERPINB9 SERPING1 SFPQ SFRP1 SFTPD SFXN1 SH2B2 SH2D1B SH3RF1 SIGLEC10 SIGLEC16 SIRPG SLAMF1 SLC16A1 SLC39A3 SLC7A10 SLC8A3 SLFN11 SLPI SMPD3 SNAP25 SNX27 SOCS3 SOCS6 SOS1 SOX11 SOX13 SOX6 SP100 SP2 SP3 SPG21 SPHK2 SRF STING1 STK3 STX4 STX8 SUCNR1 TAB3 TAFA3 TAP2 TAPBP TCIRG1 TCN1 TEK TENT2 TET2 TF THBS4 THOC5 TICAM2 TIGIT TLR4 TMBIM1 TMEM102 TMEM106A TMEM14C TMEM179B TNFRSF10B TNFRSF13B TNFSF11 TNFSF4 TNK2 TOB2 TP53BP1 TPD52 TRAT1 TRIM15 TRIM21 TRIM25 TRIM26 TRIM29 TRIM34 TRIM43B TRIM5 TRIM51 TRIM51G TRIM60 TRIM61 TRIM62 TRIM64 TRIM64B TRIM64C TRIM75 TRIML2 TSLP TSPAN32 TTLL12 TTR TWSG1 UBASH3A UBD ULBP3 UNG USP18 VIM VPS26B VTCN1 WIPF3 WNT10B WRNIP1 XG XRCC5 ZFP36L1 ZP4

Column: medi-103-e37413-s001.xls-Table_S1-Unnamed_1
Genes (601): A2M ABI1 ACKR2 ACLY ACTG1 ADCY7 ADGRE5 ADIPOQ AGO4 AKAP17A AKIRIN2 AKT1 ALDH3B1 ALDOC ALOX15 AP1B1 AP1M2 AP1S1 AP2A2 AP2M1 AP2S1 APLF APOBEC1 APOBEC3A APOBEC3G ARHGAP45 ARHGEF2 ARMC6 ATAD3B ATP11A ATP8B4 B2M BACH2 BAD BAP1 BARX1 BATF2 BCAP31 BCL6B BCR BLNK BMPR1A BRK1 BST1 BST2 BTN2A2 BTN3A2 BTNL3 BTNL9 C1QBP C1orf35 C2 C3 C5 C5AR1 CACNA1C CACTIN CALCA CAMK1D CANT1 CCDC88B CCL13 CCL17 CCL19 CCL2 CCL22 CCL24 CCL3L1 CCL5 CCL7 CCL8 CCN3 CCRL2 CD109 CD151 CD180 CD1A CD200 CD200R1 CD226 CD27 CD300LB CD300LD CD300LG CD47 CD55 CD8B CD9 CDH26 CEACAM20 CEACAM8 CEBPE CFHR2 CHIA CIAPIN1 CIB1 CITED1 CITED2 CKAP4 CLC CLDN18 CLEC2A CLEC4C CLEC4D CLPTM1 CMKLR1 CNN2 CNR1 CNTFR COL1A2 COPB1 CPLX2 CPNE1 CRISPLD2 CRLF1 CRLF2 CSK CST3 CST7 CTC1 CTLA4 CTNNBL1 CTSC CTSH CTSK CUL1 CUL4A CX3CL1 CXCL6 CXCR6 CYFIP1 CYP19A1 DAPK1 DAPK2 DCTN6 DDX17 DDX3X DEFB104A DEFB106A DEFB107A DEFB121 DEFB126 DERA DNASE1L3 DNASE2 DNM1L DOCK2 DOK3 DPEP1 DPP7 DRD2 DTX3L DUSP1 DUSP10 DYNLL1 DYNLT1 EFNB2 EFNB3 ELF2 ELMO1 ELMOD2 EML1 ENDOU EPAS1 EPB42 EPCAM EPX ERCC2 ETS1 EXOSC6 F11R FARP2 FAS FBXO7 FCAMR FCGR2B FCGR2C FCN1 FCN2 FER FGFR2 FLNA FLVCR1 FNIP1 FOLR3 FOS FOXJ1 FPR1 FSHB FYN FZD9 GAB3 GALNT2 GAPDH GAPT GCA GFI1 GFRA2 GFRAL GFUS GGH GHDC GLA GLG1 GLMN GNL1 GP6 GPAM GPER1 GPLD1 GPR15LG GPR65 GPR68 GSN GYPB GYPC H2BC11 H3C1 HAVCR1 HAX1 HBB HEBP2 HELLS HERC6 HES5 HFE HIPK1 HLA-A HLA-DPB1 HLA-DQA2 HLA-DQB1 HLA-DRB1 HMGB2 HMGB4 HOXA7 HOXA9 HOXB3 HOXB8 HRAS HRNR HSPA8 HSPH1 IDE IDO1 IFI44 IFI44L IFIH1 IFNAR2 IFNE IFNGR2 IFNL1 IFNLR1 IGF1R IGF2 IGFBP2 IKBKG IL12RB2 IL15 IL17D IL20RB IL21R IL27RA IL2RG IL38 IL3RA IL6R IL7R INPP5D INS IREB2 IRF7 ITGA3 ITGAM ITGB5 ITGB7 ITLN1 JAML JARID2 JUP KARS1 KAT2A KAT2B KIF23 KIF2C KIF5B KIFAP3 KIR2DL4 KIRREL3 KITLG KLF6 KLHL6 KLRC1 KLRC2 KLRG1 KLRK1 KMT5C KRAS LAIR1 LAMP1 LCK LDB1 LDLR LEO1 LEPR LGALS9 LGMN LILRA2 LIMK1 LMBR1L LMO4 LOC102724971 LOX LOXL3 LRRC8A LRRK2 LST1 LTA4H LTB4R LTBR LY9 LYST MAN2B1 MANBA MAP3K14 MAP3K8 MAPK1 MAPK10 MARCHF1 MASP1 MASP2 MATR3 MBL2 MCEMP1 MCOLN2 MDK MED1 METTL3 MFNG MGST1 MKNK2 MMP12 MMP21 MOV10 MPP1 MSH2 MSN MST1 MUC15 MUC16 MUC5B MUCL1 MYC MYD88 MYO18A MYO1C MZB1 N4BP2L2 NAMPT NBL1 NCBP3 NCF2 NCF4 NCR1 NCSTN NDRG1 NECTIN1 NEU1 NF1 NLRC5 NLRP6 NLRP9 NOD2 NONO NOTCH1 NOTCH4 NPC2 NPY5R NR4A3 NRAS NRROS NSD2 OASL ORMDL3 OSCAR OSMR OSTF1 OSTM1 OTOP1 P2RX4 P2RX7 PA2G4 PAFAH1B1 PARP9 PDE5A PDGFB PDPN PDXK PGM1 PIANP PIBF1 PIK3CG PIK3R2 PIM1 PIP4K2A PIR PITX2 PKHD1L1 PKM PKNOX1 PLA2G2F PLAUR PLCG2 PLEKHO2 POLB PPARGC1B PPP1R14B PPP6C PRDX1 PRKCD PRKCZ PRKD2 PRKX PRLR PRMT1 PSMA5 PSMB11 PSMB4 PSMB5 PSMB6 PSMD6 PSMD8 PSPC1 PTGDR2 PTK6 PTPN1 PTPRN2 PTX3 PURB PXDN PYDC1 PYDC2 PYDC5 PYGB PYGL QSOX1 RAB31 RAB32 RAB34 RAB35 RAB43 RAB8B RAET1E RAPGEF1 RARRES2 RASAL3 RB1 RBBP5 RBCK1 RC3H1 REG1B RHOA RHOH RNASEL RNASET2 RNF135 RNF168 RNF187 RNF216 RNF8 RRS1 RSAD2 RUBCN S100A11 S100A13 S100A14 S100A9 S1PR1 SARM1 SART3 SCARB1 SCG2 SCGB1A1 SCIMP SCIN SDC4 SDCBP SEC23A SEC24C SECTM1 SELE SEMA3C SEMA4D SERPINA1 SERPINA3 SERPINB10 SERPINB4 SERPINC1 SETD2 SFTPA1 SH3PXD2A SHH SHLD1 SHMT2 SHPK SIGLEC14 SIX1 SKAP1 SLC25A38 SLC2A3 SLC3A2 SLC44A2 SLC7A9 SLC8B1 SLC9B2 SMAD5 SMAP1 SNAP23 SNX10 SOX9 SPNS2 SPPL3 STK11 STK11IP STON2 STXBP1 STXBP2 STXBP3 STYK1 SUMO1 SUPT6H SYK TAB1 TARBP2 TARM1 TCF12 THEMIS THEMIS2 TICAM1 TIMP2 TIPARP TIRAP TLR8 TMEM131L TMEM176B TMEM190 TMEM63A TMEM64 TNFAIP3 TNFRSF14 TNFRSF17 TNFRSF4 TNFSF9 TNRC6C TOLLIP TOP2A TOX TP53 TRAF6 TRAFD1 TREML1 TREML4 TRIL TRIM22 TRIM38 TRIM49 TRIM49C TRIML1 TRPM4 TSC1 TSC22D3 TTBK1 TYR UBASH3B UFD1 ULBP1 ULBP2 VAMP3 VAMP8 VAT1 VCL VSTM1 WASL WDR5 WFDC10B WFDC12 WFDC13 WFDC3 WIPF2 WNT5A XCL1 YJEFN3 ZAP70 ZBTB16 ZC3HAV1 ZDHHC1 ZFPM1 ZNF160 ZNF675 ZNF683 ZP3 ZPBP2

Column: medi-103-e37413-s001.xls-Table_S1-Unnamed_2
Genes (551): A1BG ABCE1 ABR ACVR1B ADA2 ADAM8 ADD1 ADD2 ADGRF5 ADGRG3 ADSS1 AGL AHSP AIF1 AIMP1 ALOX5 AMPD3 ANGPT1 ANGPT4 ANKRD54 ANLN ANO6 ANPEP ANXA2 ANXA3 AP1M1 AP2B1 AP3D1 APOA4 APOBEC3F APOBEC3H APRT AQP3 ARHGAP9 ARID5A ARMC8 ARPC1A ASAH1 ASXL1 ATP11B ATP1B2 ATP6AP1 AZGP1 BAG6 BAIAP2 BATF BATF3 BCL2L11 BMX BPGM BPIFB1 BSG BTN1A1 BTNL8 C1S C5AR2 C8B C8G CALM1 CAMK2A CAMK2D CAMK4 CAND1 CANX CAPN1 CARD9 CARTPT CASP1 CAV1 CBL CCDC134 CCL11 CCL21 CCL26 CCL28 CCR2 CCR3 CCR4 CCR5 CCR6 CCR8 CCR9 CCT2 CD2 CD300C CD300H CD300LF CD34 CD36 CD3E CD4 CD5 CD59 CD70 CD79B CD83 CDC37 CDK13 CDKN1A CDKN2B CEACAM5 CEBPG CFHR1 CFHR4 CFHR5 CHI3L1 CHID1 CHRNA4 CIITA CLEC2B CLEC4G CNR2 COL1A1 COL2A1 COL3A1 COLEC10 COLEC11 CORO1A COTL1 CPN2 CPPED1 CR1L CREB1 CREBBP CRHR1 CRISP3 CSF1R CSF2RB CSF3 CTSD CTSF CTSZ CXCL11 CXCL17 CYBB CYP26B1 CYSTM1 DAB2IP DBH DCST1 DCTN2 DCTN4 DDOST DDT DDX1 DDX21 DDX41 DDX60 DEFB123 DGKZ DHX9 DIAPH1 DLG1 DLG5 DLL4 DNASE1 DNM2 DPP8 DTX1 DUSP22 DUSP3 DYNC1I2 DYRK3 ECSIT EEF1A1 EFNB1 EGR1 EIF2B3 EIF6 ELF1 ELF4 EMP2 ENPP2 EPOR EPRS1 EPS8 ERAP2 ESRRA ETV2 EVI2B FABP5 FAM20C FAM3A FANCD2 FBXO9 FCER2 FCMR FCRL1 FCRL3 FGL1 FGR FKBP1B FLT3 FOXE1 FOXF1 FOXL1 FOXN1 FOXO3 FYB2 G6PD GALNS GBF1 GBP6 GEM GFRA3 GGT1 GLB1 GNLY GNRH1 GNS GON4L GP1BA GPC3 GPI GPR137 GPR151 GPR171 GPR31 GPR84 GPRC5B GREM1 GSTP1 GYG1 GZMM H3C13 HAMP HAND2 HAVCR2 HCAR2 HDAC1 HEATR9 HLA-C HLA-DMA HLA-DMB HLA-DOA HLA-DRB5 HSPA9 HSPD1 HTRA1 ICAM1 ICAM3 IFI6 IFIT1 IFIT1B IFIT2 IFITM1 IFNA10 IFNA17 IFNA2 IFNA21 IFNA5 IFNB1 IFNL2 IFNL3 IFNL4 IFT54 IGBP1 IGF2R IKZF1 IL12A IL12B IL12RB1 IL16 IL17A IL17RA IL17RB IL17REL IL20 IL21 IL23R IL3 IL34 IL36B IL36G IL36R IL37 IL40 IL9R ILF2 ILF3 ILRUN IQGAP1 IQGAP2 IRAG2 IRAK1 IRF4 IRS2 ITGAV ITK JAK2 JAM3 JMJD6 KAT6A KIF13B KIF15 KIF4B KIR2DL1 KIR2DL2 KIR2DL3 KIR2DS2 KIR2DS4 KIR3DL1 KLK7 KLRB1 KLRF2 KMT2A KMT2E KRT6A LAIR2 LAT LBP LCN2 LEF1 LEP LGALS9B LGALS9C LIFR LIG4 LOC102724197 LRRC17 LRRC7 LTA LY96 LYZ MAEA MAP3K5 MAPK14 MAVS MCM3AP MECOM MEIS1 MFAP4 MID2 MLF1 MMP28 MPEG1 MPL MRGPRX2 MS4A3 MTURN MUC19 MUC2 MUC20 MUC7 MUL1 MYH9 MYL9 MYO1E NAPRT NCAPG2 NCF1 NFATC3 NIT2 NKX2-3 NKX3-2 NLRP3 NOP53 NPDC1 NPPA NR1H2 NTRK1 OAS2 OAS3 OCSTAMP OLR1 OPRD1 OPRK1 P2RY12 PADI2 PARK7 PARP1 PATZ1 PAXIP1 PCBP2 PECAM1 PGLYRP4 PHLPP1 PIK3CD PIK3R6 PIP5K1C PKN1 PKP1 PLA2G10 PLA2G2A PLAC8 PLCG1 PLEKHA1 PLVAP PMAIP1 POLR3G POU1F1 PPIE PPM1B PPP3CA PPP3CB PPP3R1 PRCP PRDM1 PRDX3 PRDX6 PRG4 PRKACB PRKD1 PRMT6 PRTN3 PSG1 PSMB7 PSMB8 PSMB9 PSMC4 PSMD1 PSMD13 PSMD14 PSMD4 PSMD7 PSME3 PSTPIP1 PTGES2 PTK2 PTN PTPRJ PTPRZ1 PVR PVRIG RAB27A RAB29 RAB33A RAB5C RAB7A RAC1 RAC2 RAP1B RAP2B RASGRP4 REG3G RELB RGS1 RHEX RIPK1 RNASE3 RNASE8 RORC RTKN2 RUNX1 RUNX3 S100A7 SEC31A SEC61A1 SERINC3 SERINC5 SERPINB12 SH2B3 SH3GL2 SIAE SIGLEC15 SIGLEC7 SIPA1L3 SIRPA SIRT2 SKIL SKP1 SLA2 SLC12A2 SLC15A4 SLC26A6 SLC27A2 SLC46A2 SLC7A6 SLIT2 SMAD6 SMPDL3B SNRK SP7 SPACA3 SPTA1 SPTAN1 SQSTM1 SRPK2 SSBP3 SSC5D STARD7 STAT5B STK10 STOML2 STXBP4 SYNCRIP TAFA4 TAL1 TAP1 TAPBPL TCF7 TCIM TESPA1 TFEB TGFB1 TGFBR1 TGFBR2 TGFBR3 THPO THRA THY1 TKFC TLR1 TLR10 TLR6 TLR9 TMBIM6 TMC6 TMT1A TNF TNFAIP1 TNFSF10 TNFSF8 TRAF2 TREM2 TREML2 TRIM23 TRIM4 TRIM52 TRIM6 TRPV1 TRPV4 TSPAN2 TUBB4B TXLNA UMODL1 USP14 VAMP2 VAMP7 VCP VPREB1 VPS35L VSIG4 WAS WDR7 WFDC10A WNT1 WNT3A WNT4 XAF1 XIAP XRCC4 YAP1 YTHDF1 ZBTB46 ZC3H8 ZCCHC3 ZDHHC11 ZFP36 ZMYND11 ZYX

Column: medi-103-e37413-s001.xls-Table_S1-Unnamed_3
Genes (633): ABL1 ACAA1 ACIN1 ACKR4 ACTB ACTR10 ADA ADAMTS13 AGA AGBL4 AGBL5 AGO1 AGPAT2 AICDA AIRE AKAP8 ALPK1 AMBP AP1G1 AP1S2 AP2A1 APCS APOA1 APOA2 APOB APOBEC3B APOBEC3D APOE APPL1 ARNT ARPC1B ARPC2 ARPC3 ARPC4 ARTN ATAD5 ATM ATP11C ATP1B3 ATP5IF1 ATP6AP2 ATP6V0C ATP8A1 ATXN1L BAK1 BANK1 BCL10 BCL2 BCL3 BMP4 BMP5 BMP6 BPIFA2 BPIFB3 C1QA C1QB C1R C3AR1 C4BPB C7 C9 CAB39 CACNA1F CACNB3 CADM1 CALCOCO2 CALR CAPZA1 CASP3 CASP4 CASP8 CBFA2T3 CCL1 CCL14 CCL16 CCL25 CCL4L1 CCR1 CCR10 CCR7 CD160 CD164 CD1D CD1E CD207 CD209 CD247 CD276 CD300A CD320 CD40LG CD53 CD86 CDC42 CDIN1 CEBPB CERT1 CFP CH25H CHGA CHRNB2 CHRNB4 CHUK CLCF1 CLDN1 CLEC2D CLTA CMTM3 CMTM6 CMTM7 CNOT7 CNPY3 COCH COL17A1 CPB2 CRACR2A CREG1 CRIP2 CRP CRTAM CSF3R CSTB CTNNBIP1 CTPS1 CTR9 CTSA CTSE CTSW CX3CR1 CXCL10 CXCL13 CXCL14 CXCL16 CXCL5 CXCR3 CYB5R3 CYBC1 CYP7B1 DCAF1 DCAF15 DCTN3 DCTN5 DEFA1 DEFA3 DEFB105A DEFB124 DEFB131A DEFB134 DEFB4A DEGS1 DHRS7B DHTKD1 DHX36 DHX58 DMBT1 DMTN DNAI4 DNAJA3 DNAJC5 DNASE1L1 DOCK11 DOK2 DPP4 DSN1 DYNC1LI1 DYSF ECM1 EDN2 EDN3 EFNA2 EGR3 EIF2B4 EIF2B5 ELMO2 ENPP1 ENPP4 EOMES EPHB1 EPPIN ERAP1 ERCC1 ESAM EVL EXO1 EXOSC9 F12 F2 FADD FAF2 FAM111A FAXDC2 FCAR FCGR3B FCN3 FES FGA FGB FKBP1A FLG2 FLNB FN1 FRK FRMPD3 FTH1 FTL FUT4 FUT7 FYB1 FZD7 G3BP2 GAA GAL GBP1 GBP2 GBP3 GCH1 GCSAML GFI1B GLO1 GNAS GOLPH3 GPNMB GPR137B GPR15 GPR183 GPR33 GPR55 GPX1 GRAP2 GRB2 H2BC10 H2BC12 H2BC21 H3-3A HBZ HDAC4 HDAC9 HERC5 HIF1A HK1 HK3 HLA-DQB2 HLA-G HLX HMCES HMHB1 HOXA3 HOXA5 HOXB4 HOXB6 HP HPX HRG HSD3B7 HSH2D HSP90AA1 HSPA1A HSPA1B HVCN1 ICAM4 IDH1 IDO2 IFI16 IFIT5 IFITM2 IFITM3 IFNAR1 IGLL1 IGLL5 IGSF6 IKZF3 IL11 IL13 IL17B IL17RC IL17RD IL17RE IL18BP IL19 IL1R2 IL1RAPL2 IL20RA IL32 IL33 IL33R IL36A IL4R IL5RA IMPDH1 IMPDH2 IRAK1BP1 IRAK3 IRAK4 IRGM ISG20 ITGA2 ITGAD ITGAL ITGAX ITGB1 ITM2A ITPKB JAK3 JUNB KAT8 KCNAB2 KDELR1 KIF11 KIF18A KIF26A KIR2DS1 KIR2DS5 KIR3DS1 KLF1 KLF10 KLF13 KLF4 KLK3 KLK5 KPNB1 KYNU L3MBTL1 L3MBTL3 LAMP3 LAMTOR2 LAMTOR3 LAT2 LBR LCP2 LGALS1 LILRA1 LILRA4 LILRB1 LILRB3 LILRB4 LILRB5 LNPEP LOC102723996 LRFN5 LRG1 LY75 LYL1 LYN MAD1L1 MAFB MAG MAGT1 MAPT MARCHF8 MARCO MBP MCU MEF2C MFHAS1 MIA3 MIF MITF MIXL1 MLLT3 MMP25 MMP8 MOG MOSPD2 MPIG6B MRC1 MS4A2 MSH6 MST1R MT2A MTOR MTUS1 MUC12 MUC13 MUC17 MUC21 MUC3B MUC5AC MVP MYB MYO1G MYSM1 NAIP NBEAL2 NCAPH2 NCR2 NFE2 NFE2L2 NFIL3 NFKBID NHLRC3 NKX2-5 NLRP12 NLRP2 NLRP2B NME2 NOTCH2 NPFF NR1H3 NR1H4 NT5C3A NUB1 NUDT21 OPTN ORAI1 ORM1 ORM2 OTUB1 OXSR1 PABPC4 PADI4 PAK1 PAK2 PAK3 PARP3 PAWR PCID2 PDCD1LG2 PDCD2 PDGFD PELI1 PGM2 PI3 PI4K2A PIAS1 PIAS3 PIK3CA PIK3CB PIK3R1 PILRA PILRB PIP PITHD1 PLA2G3 PLA2G5 PLA2G6 PLA2G7 PLAU PLCL2 PLD1 PLSCR1 PML PMS2 PODXL2 POLL POLQ POLR3B POLR3E POLR3K POPDC1 POU2AF1 POU2F2 PPBP PPIA PPIL2 PQBP1 PRAM1 PRDX4 PRG3 PRKAR1A PRKCA PRKCB PRKCQ PRNP PROS1 PRSS2 PSMD10 PSMD5 PSME4 PTBP3 PTGER4 PTPN2 PTPN22 PUS7 QPCT RAB17 RAB37 RAB4B RAB5B RAB7B RAB9B RACGAP1 RAET1G RAET1L RAP1A RAP2C RARA RASSF2 RBP4 REL REST RET RHBDD3 RIF1 RIGI RILP RIPK2 RIPOR2 RNF39 RPL30 RPL39 RPS24 RPS6KA5 RTP4 S1PR4 SAMSN1 SAR1B SBDS SDC3 SEC22B SEC24A SEC24B SELENOK SELENOS SELL SEMA4A SEMG2 SENP1 SERPINB1 SERPINB3 SERPINE1 SH2D1A SH3KBP1 SHLD3 SIGLEC9 SIRT1 SIT1 SIX4 SKIC8 SKP2 SLAMF6 SLC11A1 SLC11A2 SLC16A3 SLC16A8 SLC39A10 SLC4A1 SLC7A2 SLC7A5 SLC7A6OS SLC7A7 SLC7A8 SLCO4C1 SMAD7 SNAP29 SNCA SOX4 SPAG11A SPAG11B SPON2 SRC SRMS SRP54 STAR STK39 STK4 STX7 SURF4 SVIP SYNGR1 SYT11 TBK1 TBKBP1 TBX1 TBX21 TEC TENM1 TFRC TGFB3 THBD THBS1 TIFA TLR3 TLR7 TMEM91 TMEM98 TMIGD2 TMOD3 TNFAIP6 TNFRSF11A TNFRSF13C TNFRSF18 TNFSF12 TNFSF13 TNFSF14 TNIP2 TNRC6A TOM1 TPO TRAF3 TRAF3IP2 TREM1 TREX1 TRIM13 TRIM14 TRIM27 TRIM32 TRIM35 TRIM40 TRIM43 TRIM44 TRIM49B TRIM49D1 TRIM58 TSPAN14 TTC7A TUBB TUSC2 TXK TYK2 TYRO3 TYROBP UBR4 UMOD USP17L2 VAPA VAV2 VCAM1 VEGFD VNN1 VPS33A VSIR WDR1 WIPF1 XCR1 XRCC6 YES1 YTHDF2 ZBP1 ZBTB24 ZBTB7B ZFP36L2 ZMPSTE24 ZNF16

Column: medi-103-e37413-s001.xls-Table_S1-Unnamed_4
Genes (641): ABCB9 ABCF3 ACE ACP6 ACTN1 ACTR1A ACTR1B ACTR2 ACTR3 ACVR2A ADAM15 ADAM17 ADAM9 ADGRE2 ADORA1 ADORA2A ADORA2B ADRM1 ADSS2 ADTRP AGER AGO3 AGPAT5 AHSG AKIRIN1 ALAD ALAS2 ALCAM ANKHD1 AOC1 AP1S3 AP3B1 APLN APPL2 ARF1 ARG2 ARID4A ARIH2 ARL8A ARSB ASH2L ASS1 ATG5 ATG7 ATP6V0A1 ATP6V0A2 ATP6V1D ATP7A AXL AZU1 BECN1 BGLAP BIN2 BIRC2 BIRC3 BLOC1S3 BNIP3L BPI BPIFA1 BRCA2 BRD1 BTK BTRC C1RL C4A C4B C8A CA2 CALML5 CAMP CAP1 CAPZA2 CAPZA3 CAPZB CAT CBFB CCL15 CCL20 CCL27 CCL3 CCT8 CD1B CD1C CD248 CD274 CD28 CD33 CD3D CD3G CD40 CD46 CD48 CD5L CD68 CD7 CD74 CD84 CD93 CD99 CD99L2 CDA CDC42EP4 CDC50A CEBPA CEBPD CENPE CEP290 CFB CFD CHIT1 CHST4 CLEC10A CLEC12A CLEC12B CLEC1B CLEC4E CLEC4M CLEC6A CLU CNIH1 CNOT4 COMMD3 CPNE3 CR1 CRCP CREB3 CRK CRKL CRTC3 CSF1 CSF2RA CSNK2B CST9 CTSL CTSS CTSV CXCL1 CXCL12 CXCL2 CXCL3 CXCL8 CXCR5 CYFIP2 CYLD CYP11B1 CYRIB CYSLTR1 DACT2 DAPK3 DBNL DCD DCLRE1C DCSTAMP DDIT4 DEFA4 DEFA5 DEFA6 DEFB103A DEFB108B DEFB110 DEFB112 DEFB113 DEFB114 DEFB115 DEFB116 DEFB118 DEFB127 DEFB129 DEFB131B DEFB135 DENND1B DGAT1 DHRS2 DNAJB9 DNAJC13 DNAJC3 DOCK10 DOCK8 DPY30 DSC1 DSP DYNC1LI2 DYNLL2 ECPAS EDN1 EDNRB EIF2AK2 EIF2B2 EMILIN1 EPHA2 ERMAP ESCO2 EXOC1 FANCA FASLG FASN FBXO38 FBXW11 FCER1A FCGR1A FCGR2A FCRL4 FCRLB FERRY3 FFAR2 FGF10 FLCN FLI1 FLT1 FLT3LG FLT4 FOXP1 FPR3 FST FSTL3 FUCA1 FZD4 FZD5 FZD8 G3BP1 GABPA GALP GATA1 GBP4 GBP5 GBP7 GFRA1 GFRA4 GHR GLI2 GLI3 GLIPR1 GM2A GMFG GPATCH3 GPR174 GPR32 GPR75 GPS2 GPSM3 GRB14 GRB7 GRN GSDMD GZMB H2BC1 HCLS1 HCST HES1 HEXB HGSNAT HHEX HHLA2 HIPK2 HLA-DRB3 HLA-F HMGB3 HMGN2 HMOX1 HMOX2 HMSD HPRT1 HPSE HSPA1L HSPA2 HSPA4 HSPA5 HSPA6 HTN1 HTN3 ICAM5 ICOS ICOSLG IFNA13 IFNA8 IHH IL10 IL11RA IL13RA1 IL13RA2 IL15RA IL18R1 IL18RAP IL1RAP IL23A IL25 IL27 IL2RB IL31RA IL36RN IL6 INPPL1 IP6K2 IPO7 IRF1 IRF3 ITCH ITGA1 ITGA2B ITGA6 JAG2 JUN KAT7 KCNN4 KDM6B KDR KIF16B KIF22 KIF3A KIF3B KIF3C KIF4A KIR2DS3 KIR3DL2 KIT KLC2 KLRC3 KLRC4 KLRD1 KMT2B KMT2C KMT5B KRT75 L1CAM LAMTOR1 LAX1 LFNG LGALS3 LILRA6 LIME1 LMO1 LMO2 LOC102723407 LPCAT1 LPXN LRCH1 LRP5 LSM14A LTB LYAR MAD2L2 MADCAM1 MALT1 MAP3K7 MAPK3 MB MEFV MELK MFSD6 MGAM MID1 MILR1 MIMS2 MLH1 MMP14 MMP9 MR1 MSH3 MUC1 MUC6 MX1 MX2 MYL11 MYO10 NBN NCK2 NCKIPSD NCOA6 NCR3LG1 NDUFC2 NECTIN2 NFAM1 NFATC1 NFATC2 NFE2L1 NFKB1 NFKBIA NFYA NFYB NFYC NHEJ1 NLRC3 NLRX1 NME1 NMI NOD1 NPLOC4 NR1D1 NUDCD1 OAS1 ONECUT1 OTUD4 OTUD7B OTULIN P4HTM PAX1 PDAP1 PDCD1 PDE1B PDPK1 PF4V1 PFKL PGC PGF PGLYRP1 PGLYRP2 PGM3 PGRMC1 PICALM PIGR PLA2G4A PLD3 PLD4 PLG PLPP4 PNMA1 PNP POFUT3 POLM POLR3C POLR3D POLR3H POU4F1 PPARG PRELID1 PREX1 PRF1 PRKACA PRKACG PRKCH PRKDC PRKRA PROCR PRR7 PRRC2C PRXL2A PSAP PSEN1 PSMA1 PSMA2 PSMA3 PSMA4 PSMB1 PSMB2 PSMB3 PSMC2 PSMC3 PSMC6 PSMD12 PSMD2 PSMD3 PSMD9 PSME1 PSME2 PTMS PTPN11 PTPN6 PTPRB PTPRC PTPRO PUM1 PUM2 PYCARD PYGO1 PYHIN1 RAB12 RAB14 RAB18 RAB20 RAB3A RAB3B RAB3C RAB4A RAB6A RAF1 RAG1 RASGRP1 RBFOX2 RBM14 RBPJ RC3H2 REG1A REG3A RELA RETN RFTN1 RFX1 RFX5 RFXANK RFXAP RGCC RHOG RIPK3 RLIG1 RNASE2 RNASE6 RNASE7 RNF125 RNF166 RNF26 RNF31 RNF41 RO60 ROCK1 RPS14 RPS19 RUNX2 S100P SAA1 SAMHD1 SART1 SASH3 SBNO2 SDHAF4 SEM1 SEMA7A SEMG1 SETD1A SFRP2 SGPL1 SHC1 SHFL SHLD2 SIGLEC5 SIN3A SIRPB1 SKAP2 SLA SLAMF7 SLAMF8 SLC10A2 SLC22A13 SLC2A5 SLC30A8 SLC40A1 SLC7A11 SLFN13 SMAD3 SNX4 SOCS1 SOCS5 SOD1 SOX12 SPHK1 SPI1 SPINK5 SPN SPPL2A SPPL2B SPTBN2 SRP14 SRPK1 ST6GAL1 STAP1 STAT1 STAT2 STAT3 STAT6 STBD1 STOM SUSD4 SWAP70 TAB2 TAC1 TBC1D10C TCF21 TCF3 TCTA TESC TFE3 TGFB2 THOC1 TIPE2 TLR2 TLR5 TMEM176A TMEM178A TNFRSF10A TNFRSF10D TNFRSF1B TNFRSF21 TNFSF13B TNFSF15 TNFSF18 TNK1 TNRC6B TP73 TRAPPC1 TRIB1 TRIM10 TRIM11 TRIM17 TRIM28 TRIM31 TRIM39 TRIM48 TRIM56 TRIM59 TRIM68 TRIM77 TRIM8 TRPC4AP TRPM2 TSPAN6 TTC4 TXNDC5 UBE2K UBE2N UNC13D UNC93B1 USP15 VAV1 VAV3 VEGFA VEGFB VEGFC VPREB3 VTN WASF2 WFDC11 WFDC2 WFDC5 WFDC9 WNK1 WNT2B XBP1 XCL2 YPEL5 YTHDF3 ZBTB1 ZBTB7A ZC3H12A ZEB1 ZFAT ZMIZ1 ZNF175 ZNF3 ZNF335 ZNF385A ZNF580 ZNF784

Column: medi-103-e37413-s001.xls-Table_S1-Unnamed_5
Genes (569): ABCC4 ACKR1 ACO1 ACTA1 ACVR1C ACVR2B ACVRL1 ADCYAP1R1 ADIPOR1 ADIPOR2 ADM ADM2 ADRB1 ADRB2 AEN AGRP AGT AGTR1 AGTR2 AHNAK AKT2 AKT3 ALB AMBN AMELX AMH AMHR2 ANGPTL1 ANGPTL2 ANGPTL3 ANGPTL4 ANGPTL5 ANGPTL6 ANGPTL7 ANOS1 ANXA6 APLNR APOH APOM AQP9 AR ARAF AREG ARRB1 AVP AVPR1A AVPR1B AVPR2 BDNF BID BIRC5 BMP1 BMP10 BMP15 BMP2 BMP3 BMP7 BMP8A BMP8B BMPR1B BMPR2 BPHL BPIFA3 BPIFB4 BPIFB6 BPIFC BRAF BRD8 BTC CACYBP CALCB CALCR CALCRL CBLB CBLC CCK CCL3L3 CCL4L2 CCN1 CCN2 CD72 CDH1 CDK4 CDNF CELA1 CER1 CETP CGA CGB1 CGB2 CGB3 CGB5 CGB7 CGB8 CHGB CHP1 CHP2 CLDN4 CLEC11A CMA1 CMTM1 CMTM2 CMTM4 CMTM5 CMTM8 CNTF CORT CRABP1 CRABP2 CRH CRHR2 CRIM1 CRIPTO3 CRLF3 CSH1 CSH2 CSHL1 CSPG5 CSRP1 CST4 CTF1 DAXX DCK DEFA1B DEFB103B DEFB104B DEFB105B DEFB106B DEFB107B DEFB130A DEFB130B DEFB136 DEFB4B DES DKK1 DUOX1 DUOX2 ECD EDNRA EED EGF EGFR ELAVL1 ELN ENG EPGN ESM1 ESR1 ESR2 ESRRB ESRRG F2R FABP12 FABP2 FABP3 FABP4 FABP6 FABP7 FABP9 FAM3B FAM3C FAM3D FGF1 FGF11 FGF12 FGF13 FGF14 FGF16 FGF17 FGF18 FGF19 FGF2 FGF20 FGF21 FGF22 FGF23 FGF3 FGF4 FGF5 FGF6 FGF7 FGF8 FGF9 FGFR1 FGFR3 FGFR4 FGFRL1 FIGNL2 FSHR FURIN GALR2 GALR3 GAST GCG GCGR GDF1 GDF10 GDF11 GDF15 GDF2 GDF3 GDF5 GDF6 GDF7 GDF9 GDNF GFAP GH1 GH2 GHRH GHRHR GHRL GHSR GIP GIPR GKN1 GLP1R GLP2R GMFB GNAI1 GNRH2 GNRHR GPHA2 GPHB5 GREM2 GRK2 GRP GSK3B GUCA2A HBEGF HDGF HDGFL3 HGF HJV HNF4A HNF4G HTR1A HTR3A HTR3B HTR3C HTR3D HTR3E IAPP IGH IGK IGL IL17C IL17F IL22 IL24 IL26 ILK INHBB INHBC INHBE INS-IGF2 INSL3 INSL4 INSL5 INSL6 INSR ISG20L2 JUND KCNH2 KIR2DL5A KIR3DL3 KL KLKB1 KNG1 LACRT LALBA LANCL1 LCN1 LCN10 LCN12 LCN15 LCN6 LCN8 LCN9 LCNL1 LECT2 LEFTY1 LEFTY2 LGR5 LGR6 LHB LHCGR LIMS1 LMBR1 LPA LRSAM1 LTB4R2 LTBP1 LTBP2 LTBP3 LTBP4 MANF MAP2K2 MC1R MC2R MC3R MC4R MCHR1 MCHR2 MET MIA MLN MLNR MSR1 MTNR1A MTNR1B MYDGF NDP NENF NEO1 NFAT5 NFATC4 NFKBIB NFKBIE NGF NGFR NMB NMBR NODAL NOS1 NOX1 NOX3 NOX4 NOX5 NPPB NPPC NPR1 NPR3 NPY NR0B1 NR0B2 NR1D2 NR1I2 NR1I3 NR2C1 NR2C2 NR2E1 NR2E3 NR2F1 NR2F2 NR2F6 NR3C1 NR3C2 NR4A1 NR4A2 NR5A1 NR5A2 NR6A1 NRG1 NRG2 NRG3 NRG4 NRP1 NRP2 NRTN NTF3 NTF4 NTS NUDT6 OBP2A OBP2B OGFR OGN OPRL1 OSGIN1 OSTN OXT OXTR PAEP PAK4 PAK5 PAK6 PCSK1 PCSK2 PDF PDGFA PDGFC PDGFRA PDGFRB PDGFRL PDIA2 PDK1 PDYN PENK PGR PGRMC2 PI15 PIK3R3 PIK3R5 PLAAT4 PLTP PLXNA1 PLXNA2 PLXNA3 PLXNA4 PLXNB1 PLXNB2 PLXNB3 PLXNC1 PLXND1 PMCH PMP2 PNOC POMC PPARA PPARD PPP3CC PPP3R2 PPP4C PPY PRKCG PRL PRLH PRLHR PROC PROK1 PROK2 PSPN PTGDR PTGDS PTGER1 PTGER2 PTGER3 PTGFR PTGS2 PTH PTH1R PTH2 PTH2R PTHLH PYY QRFP R3HDML RABEP1 RABEP2 RAC3 RARB RASGRP3 RBP1 RBP2 RBP5 RBP7 RETNLB RLN1 RLN2 RLN3 ROBO1 ROBO2 ROBO3 RORB RXFP1 RXFP2 RXFP3 RXRA RXRB RXRG S100A1 S100A10 S100A16 S100A2 S100A3 S100A5 S100A6 S100A7A S100G S100Z S1PR2 SAA2 SCGB3A1 SCT SCTR SEMA3A SEMA3B SEMA3D SEMA3E SEMA3F SEMA3G SEMA4B SEMA4C SEMA4F SEMA4G SEMA5A SEMA5B SEMA6A SEMA6B SEMA6C SEMA6D SEPTIN7 SERPIND1 SFTPA2 SH3BP2 SHC2 SHC3 SHC4 SKIC2 SLC22A17 SLC29A3 SLIT1 SLURP1 SORT1 SOS2 SP1 SPP1 SST SSTR1 SSTR2 SSTR5 STAB2 STC1 STC2 SYTL1 TACR1 TAFA1 TAFA2 TAFA5 TANK TCF7L2 TCHHL1 TFR2 TG TGFA THRB TIE1 TINAGL1 TK2 TMPRSS6 TMSB10 TMSB15A TMSB15B TMSB4X TMSB4Y TNC TNFRSF10C TNFRSF11B TNFRSF12A TNFRSF19 TNFRSF1A TNFRSF25 TNFRSF6B TNFRSF8 TNFRSF9 TOR2A TPM2 TPT1 TRH TRHR TSHB TSHR TUBB3 TYMP UBR1 UBXN1 UCN UCN2 UCN3 UTS2 UTS2B VDR VGF VIP VIPR1 VIPR2 WFIKKN1 ZC3HAV1L
